Paper: PMC11035605
Source: Rummagene, which extracts columns of genes from supplementary tables. Genes are given as human symbols even where the study used another organism, and not in the table's order.

Column: 41598_2024_Article_57942.nxml-Table_2-Sex
Genes (6): ARAP1 ZNF292 EIF3H TMEM232 TRANK1 PDZD4

Column: 41598_2024_57942_MOESM1_ESM.docx-2-Gene
Genes (15): TRANK1 POLR3G ARAP1 ZNF292 GML TMEM214 PDZD4 EFCAB12 CSMD2 CDKL5 SLC35A2 EIF3H TTC19 NEDD4 TMEM232
